Paper: PMC7312699
Gene lists read by software from the paper's tables and supplementary files (Rummagene). Names were converted to human gene symbols, whatever the organism studied; row order is not kept.

Column: CRP2020-9575373.nxml--Atherosclerosis
Caption: unexpectedly identified IL10 as a common hub gene in atherosclerosis, myocarditis, and myocardial ischemia (**Table 2**)  Hub genes in the protein-protein interaction network∗IL10CXCL8PECAM1PLGAPOECXCL12IL4MPOIFNGF2
Genes (10): IFNG, CXCL8, IL2, CXCL12, IL4, IL7, IL5, IL10, PECAM1, IL3

Column: CRP2020-9575373.nxml--Myocardial_infarction
Genes (10): APOB, ITIH3, FGA, HRG, CPB2, FGB, F12, GC, F2, FETUB

Column: CRP2020-9575373.nxml--Unnamed_4
Genes (11): COL1A2, APOB, CPB2, COL18A1, COL3A1, GC, COL1A1, MMP14, CP, HRG, COL4A1

Column: CRP2020-9575373.nxml--Unnamed_6
Genes (11): IFNG, IL2, MMP14, MPO, APOE, PLG, IL4, CXCL8, IL10, PECAM1, APOB

Column: CRP2020-9575373.nxml--Myocarditis
Genes (10): CXCL12, IL3, IL2, CXCL8, IFNG, HMGB1, IL5, IL10, MPO, IL4

Column: CRP2020-9575373.nxml--Myocardial_ischemia
Genes (10): MPO, F2, APOE, PECAM1, IFNG, IL10, CXCL12, IL4, PLG, CXCL8
